Paper: PMC7081283
Source: Rummagene, which extracts columns of genes from supplementary tables. Genes are given as human symbols even where the study used another organism, and not in the table's order.

Column: 41598_2020_Article_61797.nxml--Gene
Caption: total RNA implementing random hexamer primer and RevertAid™H First Strand cDNA Synthesis Kit (Takara RR0**3**)  List of primers used in this study for real time PCRB-ACTINMTHFRBHMTPOU5F1NANOGDNMT3aH19IGF2
Genes (5): BHMT, IGF2, MTHFR, NANOG, POU5F1
